Gene lists read by software from the paper's tables and supplementary files (Rummagene). Names were converted to human gene symbols, whatever the organism studied; row order is not kept.

Genes (5): AQP1 BGLAP PRB1 QPCT UBXN11
Column: ehp-117-1232.nxml--Unnamed_0

Paper: PMC2721866
